Paper: PMC11488749
Source: Rummagene, which extracts columns of genes from supplementary tables. Genes are given as human symbols even where the study used another organism, and not in the table's order.

Column: pone.0310932.s001.docx-0-Gene; pone.0310932.s002.docx-0-Gene
Genes (10): BDNF, CALR, MT-CO1, MT-CYB, MT-ND1, MT-ND2, MT-ND4, POMC, RAG1, SLC8A1
